Source: Rummagene, which extracts columns of genes from supplementary tables. Genes are given as human symbols even where the study used another organism, and not in the table's order.

Genes (10): IL6 IL13 IL17A IL22 IL17F IL5 IL4 IL2 IL10 IL9
Column: vaccines-10-01825.nxml--Unnamed_0; vaccines-10-01825.nxml--Cytokine
Caption: Concentrations of cytokines in the CSF of TBEV patients and controls are presented in **Table 4**  Cytokine levels in CSF of TBEV patients and controlsMedian (pg/mL)IL-5IL-13IL-2IL-6IL-9IL-10IFN-γTNF-αIL-17AIL-17FIL-4IL-22

Paper: PMC9698853
